Paper: PMC10253277
Source: Rummagene, which extracts columns of genes from supplementary tables. Genes are given as human symbols even where the study used another organism, and not in the table's order.

Column: jcm-12-03839.pdf-0-Gene_Symbol; jcm-12-03839.nxml--Gene_Symbol
Caption: somatic tumor testing [16] was performed on the surgical specimen identifying alterations shown in **Table 1**  Tumor genomic alterations identified by GEM ExTRA® somatic tumor testingARID1AATMBRIP1CDKN2AFBXW7MLH3MSH2MSH6MTORNF1PIK3CAPOLEPTENRAD51CTP53TSC2TMBMSI
Genes (16): TP53, ARID1A, POLE, NF1, TSC2, RAD51C, MLH3, PIK3CA, FBXW7, MSH6, ATM, PTEN, MTOR, CDKN2A, BRIP1, MSH2
